Gene lists read by software from the paper's tables and supplementary files (Rummagene). Names were converted to human gene symbols, whatever the organism studied; row order is not kept.

Genes (24): TIMP1, SMAD4, SNAI3, SNAI1, CDH2, SNAI2, MMP9, ITGB1, GAPDH, TIMP3, ZEB2, TGFB3, TWIST1, SMAD2, MMP2, VIM, CDH1, TGFB1, TIMP2, ZEB1, FN1, TGFB2, ITGA5, ITGAV
Column: ijmcm-12-220.nxml-Table_1-Gene

Paper: PMC11092899
